Paper: PMC8357691
Source: Rummagene, which extracts columns of genes from supplementary tables. Genes are given as human symbols even where the study used another organism, and not in the table's order.

Column: 13353_2021_Article_642.nxml--Human_gene_symbol
Caption: The highest fold change between proximal fragment and aneurysm sac was observed for TIMP4 (3.8**2**)  Fold change of expression between parts of aneurysmGroup ITIMP4ADAMTS8ADAMTS1TIMP3MMP1MMP7MMP3MMP2MT-MMP1TIMP2MT-MMP3Group IIMMP9TIMP1MMP12Group IIIMMP10MMP11ADAMTS13GROUP IVMT-MMP2MMP8MMP13
Genes (24): ADAMTS1, ADAMTS13, ADAMTS8, GAPDH, GUSB, MMP1, MMP10, MMP11, MMP12, MMP13, MMP14, MMP15, MMP16, MMP2, MMP3, MMP7, MMP8, MMP9, PPIA, RPL13A, TIMP1, TIMP2, TIMP3, TIMP4

Column: 13353_2021_Article_642.nxml--Gene
Genes (18): ADAMTS1, ADAMTS13, ADAMTS8, MMP1, MMP10, MMP11, MMP12, MMP13, MMP16, MMP2, MMP3, MMP7, MMP8, MMP9, TIMP1, TIMP2, TIMP3, TIMP4
